Gene lists read by software from the paper's tables and supplementary files (Rummagene). Names were converted to human gene symbols, whatever the organism studied; row order is not kept.

Genes (18): HDAC11, HDAC8, SIRT7, HDAC7, HDAC5, SIRT4, HDAC9, SIRT5, HDAC6, SIRT3, HDAC1, HDAC2, HDAC4, HDAC10, SIRT1, HDAC3, SIRT2, SIRT6
Column: v1.xml-Table_2-HDACs

Genes (12): DOT1L, PRMT5, PRDM2, NSD1, KDM1A, EZH2, CARM1, SUV39H1, SMYD3, SETD2, PRMT1, KMT2A
Column: v1.xml-Table_3-Histone_lysine_methyl_transferases

Paper: PMC2761090
